Source: Rummagene, which extracts columns of genes from supplementary tables. Genes are given as human symbols even where the study used another organism, and not in the table's order.

Genes (7): EBI3, GRINA, KRTAP5-6, POU2F2, PRSS27, SFN, STAC3
Column: JCB_201108077.pdf-4-Gene; JCB_201108077.nxml--Gene
Caption: **Table 1**  Regulation of FGFR1 target genesEBI3GRINAKRTAP5-6POU2F2PRSS27SFNSTAC3

Paper: PMC3373409
